Paper: PMC8071322
Source: Rummagene, which extracts columns of genes from supplementary tables. Genes are given as human symbols even where the study used another organism, and not in the table's order.

Column: cancers-13-01903.nxml--Ensemble_Gene_ID
Caption: localization, the presence/absence of nine circRNAs was associated with CMS and five with MSI (**Table 3**)  Association of presence/absence of circRNAs with relapse status, tumor stage, CMS and MSIENSG00000119042ENSG00000138386ENSG00000196323ENSG00000101639ENSG00000137073ENSG00000174197ENSG00000198363ENSG00000107771ENSG00000180357ENSG00000033170ENSG00000061794
Genes (11): CEP192, MGA, NAB1, ASPH, ZNF609, ZBTB44, FUT8, SATB2, UBAP2, CCSER2, MRPS35
